Paper: PMC10247640
Gene lists read by software from the paper's tables and supplementary files (Rummagene). Names were converted to human gene symbols, whatever the organism studied; row order is not kept.

Column: 13244_2023_Article_1438.nxml--Unnamed_0; 13244_2023_Article_1438.pdf-5-Unnamed_0
Caption: A total of 98**2**  Selected optimal features in radiomicsF1F2F3F4F5F6F7F8F9F10F11F12F13F14F15
Genes (10): F10, F7, F5, F3, F11, F9, F8, ATP5PF, F12, F2
